Source: Rummagene, which extracts columns of genes from supplementary tables. Genes are given as human symbols even where the study used another organism, and not in the table's order.

Genes (5): A1BG, VWF, QSOX1, APCS, PLTP
Column: mmc1.pdf-1-Gene; mmc5.pdf-16-Gene

Genes (23): VTN, C3, ITIH2, C4B, ORM1, PROS1, FCGBP, APOC1, ALB, ALDOB, ORM2, APOA2, FGB, C8G, ITIH1, APOA1, APOC3, CPN2, C7, IGFALS, CFI, PLG, C5
Column: mmc1.pdf-2-CLU; mmc5.pdf-17-CLU

Genes (21): PEPD, KNG1, A2M, GC, C6, CP, LBP, FAH, RBP4, C8A, HABP2, KLKB1, GPLD1, CFB, APOH, ASL, AZGP1, ITIH4, FGG, C8B, C1S
Column: mmc1.pdf-3-LGALS3B_P; mmc5.pdf-18-LGALS3B_P

Genes (26): ALDH1A1, PON1, HPX, HP, CAT, HPD, APOD, PIGR, GPX3, C1QA, GPT, JCHAIN, LRG1, APOB, AGT, C4A, APOL1, CFH, CD5L, F2, DCXR, APOA4, ACY1, C4BPA, C9, HRG
Column: mmc1.pdf-4-FGA; mmc5.pdf-19-FGA

Genes (21): TF, AMBP, ALDOA, LUM, C1R, AHSG, HPR, FCN3, C1QB, FN1, AFM, TTR, FBLN1, ECM1, THBS1, F12, PGLYRP2, IGLL5, C1QC, ACTG1, ITIH3
Column: mmc1.pdf-5-TKT; mmc5.pdf-20-TKT

Genes (35): IL6, EGF, TSLP, IL17A, CCL7, CCL2, IL7, CXCL12, CSF1, IL27, CCL11, IL33, MMP12, IL10, CXCL11, TNFSF10, TNF, TNFSF12, IL4, CSF2, IL18, HGF, MMP1, CXCL10, OSM, IL2, CXCL9, IL17F, CCL19, CXCL8, IL15, CCL4, CSF3, CCL3, IL17C
Column: mmc1.pdf-7-gene_symbol; mmc5.pdf-22-gene_symbol

Genes (9): CCL8, OLR1, FLT3LG, CCL13, TGFA, VEGFA, IL1B, IFNG, IL13
Column: mmc1.pdf-8-LTA; mmc5.pdf-23-LTA

Genes (21): GSR, HSP90AB1, PIGR, C1QC, UGP2, SOD2, PSMA4, DCXR, PSMA6, EPHX1, ASL, HSP90AA1, HSPA5, ALDOB, FAH, PSMA2, CAT, PSMB1, PSMA3, ACY1, PSMA5
Column: mmc1.pdf-9-gene; mmc5.pdf-24-gene

Genes (23): LBP, C6, ACTG1, PLG, VTN, IGLL5, GOT1, HRG, HP, HPR, APOA2, FGA, TTR, PPBP, HPX, JCHAIN, KLKB1, C8B, PON1, ADIPOQ, PLTP, PEPD, ITIH1
Column: mmc1.pdf-11-APOL1; mmc5.pdf-26-APOL1

Genes (22): ORM1, BTD, C4BPB, APOB, C4BPA, APOE, C7, C8G, GPX3, C4B, ITIH2, FCGBP, SELENOP, IGFALS, CD5L, APOD, GC, C4A, C8A, CD163, AGT, PF4
Column: mmc1.pdf-12-FBLN1; mmc5.pdf-27-FBLN1

Genes (29): C1S, CPN2, KNG1, APOH, CLEC3B, LCP1, A2M, CLU, C5, CP, PROS1, LYVE1, ECM1, ITIH4, CFH, AMBP, A1BG, VPS13A, CFI, CPN1, F12, FN1, QSOX1, THBS1, ITIH3, APCS, RBP4, C1R, VCAM1
Column: mmc1.pdf-13-AZGP1; mmc5.pdf-28-AZGP1

Genes (17): APOA4, ATRN, F13B, FCN3, C9, AFM, LRG1, LUM, TF, C3, AHSG, CPB2, VWF, ALB, CFB, CD14, F2
Column: mmc1.pdf-14-ORM2; mmc5.pdf-29-ORM2

Genes (8): CXCL11, CCL2, GPT, IL15, CAT, CCL7, ALDOB, PIGR
Column: mmc1.pdf-15-Unnamed_0; mmc5.pdf-30-Unnamed_0

Genes (21): SERPINA1, ALB, A1BG, C4B, CLU, ITIH3, SERPING1, ITIH4, CLEC3B, GC, C8G, FBLN1, PLTP, SERPINA3, CPN2, LRG1, RBP4, APOH, LBP, CD163, AGT
Column: mmc1.pdf-16-Gene; mmc5.pdf-31-Gene

Genes (24): KNG1, ORM1, C9, SERPIND1, SERPINC1, C6, VTN, APCS, CFB, AZGP1, C8A, APOA2, C7, ATRN, ECM1, SAA2-SAA4, TF, C4A, C1S, C5, CPN1, THBS1, HRG, C1QA
Column: mmc1.pdf-17-ITIH2; mmc5.pdf-32-ITIH2

Genes (26): PSMB1, ADIPOQ, CFI, SERPINF2, AMBP, CD5L, PF4, F12, C1R, C3, TGFBI, SELENOP, LUM, APOA1, QSOX1, FCN3, CPB2, FCGR3A, C8B, AFM, GPX3, APOE, ALDOA, C1QC, VWF, VPS13A
Column: mmc1.pdf-18-TIMP1; mmc5.pdf-33-TIMP1

Genes (19): A2M, LCP1, CD14, CFH, FGB, APOM, C4BPA, C1QB, APOB, F13B, ORM2, CP, TTR, SERPINA6, ACTG1, VCAM1, GOT1, FN1, PPBP
Column: mmc1.pdf-19-HP; mmc5.pdf-34-HP

Genes (22): FGG, SERPINA4, ASL, BTD, PSMA5, ITIH1, FGA, UGP2, SERPINA7, C4BPB, APOL1, PIGR, PON1, FCGBP, PGLYRP2, CAT, SOD2, LYVE1, HPX, GPT, JCHAIN, HPD
Column: mmc1.pdf-20-TKT; mmc5.pdf-35-TKT

Genes (27): KLKB1, PEPD, ALDOB, EPHX1, PSMA1, IGLL5, PSMA3, SERPINF1, PROS1, LGALS3BP, GSR, ALDH1A1, PSMA7, HSPA5, FAH, PSMA2, HSP90B1, GAPDH, HSP90AA1, DCXR, AHSG, ACY1, PLG, F2, APOA4, IGFALS, PSMA4
Column: mmc1.pdf-21-PSMA6; mmc5.pdf-36-PSMA6

Genes (7): CFH, TNF, DAB2IP, IL6, IL17A, SORL1, HFE
Column: mmc1.pdf-29-Upstream_Regulator; mmc5.pdf-44-Upstream_Regulator

Genes (14): EPO, LEP, CTSG, ATF3, ARID1A, TNFSF11, CTNNB1, STAT1, FOXA2, CSF1, PPARA, TGFB1, TXN, IL1A
Column: mmc1.pdf-30-TREX1; mmc5.pdf-45-TREX1

Genes (8): CD163, CSF1R, GSN, TF, ALB, RBP4, C5, CRP
Column: mmc1.pdf-30-CFB_GSN; mmc5.pdf-45-CFB_GSN

Genes (17): IL17F, IL17C, IL7, CXCL11, CSF3, IL6, TNFSF12, HGF, CXCL8, EGF, TSLP, CXCL9, MMP12, IL15, IL10, IL1B, CSF2
Column: mmc1.pdf-31-gene_symbol; mmc5.pdf-46-gene_symbol

Genes (27): CCL2, FLT3LG, CCL3, IL13, MMP1, IL2, VEGFA, IL18, CCL19, TGFA, IFNG, TNFSF10, CCL13, CXCL10, IL17A, OLR1, CCL7, OSM, CSF1, IL4, CXCL12, TNF, CCL11, IL27, LTA, CCL8, IL33
Column: mmc1.pdf-32-CCL4; mmc5.pdf-47-CCL4

Genes (7): IL6, SERPINA1, AGT, CSF3, LRG1, HGF, IL10
Column: mmc1.pdf-33-Unnamed_0; mmc5.pdf-48-Unnamed_0

Genes (8): IL6, ALB, HP, SORL1, GLIS1, CFH, HNF1A, RUNX1
Column: mmc5.pdf-9-DAB2IP

Paper: PMC11998117
